Paper: PMC1343570
Gene lists read by software from the paper's tables and supplementary files (Rummagene). Names were converted to human gene symbols, whatever the organism studied; row order is not kept.

Column: 1475-2875-4-63.nxml--Mouse_Gene
Caption: in the infected mice varied when compared with that in the uninfected mice (Figure **2**)  cDNA microarray analysis of immunomodulator gene expression in P. yoelii 17XL infected mouse brain at peak parasitemia (day eight post-infection)PECAM-1ICAM-1VCAM-1RANTESINF-γTNFIL-12CCR1CCR3CCR5iNOSZO-1IL-4GDF-2TGF-αGAPDH
Genes (5): CCR3, CCR1, GAPDH, CCR5, CCL5

Column: 1475-2875-4-63.nxml--GENE_NAME
Genes (10): CCR5, TNF, PECAM1, ICAM1, CCL5, IL4, CCR1, CCR3, TJP1, GAPDH
